Paper: PMC6959988 (part 2 of 2)
Gene lists read by software from the paper's tables and supplementary files (Rummagene). Names were converted to human gene symbols, whatever the organism studied; row order is not kept.

Column: elife-50135-fig3-data3.xlsx-Figure_3-source_data_3-Unnamed_1
Caption: lists were then compared to determine how many genes overlap between those two comparisons (**Figure 3—source data 3**)  Differentially expressed genes common in Duodenum Intestine-Chip and adult duodenum versus duodenal organoids, related to Figure 3
Genes (300): GIMAP6, CARD11, KLK10, GUCA2B, PRODH, CLSPN, ADH4, PTX3, DUOX2, ZG16, NNMT, RBPMS2, DUSP15, FOLH1, PALM, LRAT, MME, XPNPEP2, LCN2, WDR49, TMEM151A, PLA2G3, MARCHF1, NMU, TFEC, MT1F, CDH5, TSPAN7, OTOP3, SLC2A2, SEMA6C, CD36, DIPK2B, KCNN4, CEACAM20, SLC5A4, PCSK9, TREH, TNS4, S1PR1, CHGB, KIF26B, ABCG8, SULT4A1, CPNE6, VSIG1, MAP1B, SHBG, COL13A1, MT1B, LGALS1, MT1H, PDK4, NLRP6, TRPM6, SOX18, MYL9, CYP1A1, ADH1A, SEMA3G, UGT2B7, KCNMA1, DRD1, KRT13, AQP10, FAM131B, GUCA2A, ABCA13, SLC6A13, APOH, FN1, TIE1, CLIC6, RBP2, GIMAP4, MTHFD1L, KCNK15, EGFL7, GSTA2, ADAP2, ITGB3, HLA-DRB5, POLQ, HPDL, ENPEP, ADAMTS15, ADAMTS7, KCNH6, FGL2, ESRRG, MUC1, SLC6A4, SLC6A9, ERG, FAM20C, ROBO4, ECSCR, RGN, ERCC6L, NAT8, TRPV2, STAB1, ITGA5, FAM227A, MPDZ, MT1X, TMEM229A, RASAL1, HLA-DRB1, F10, GLRX, APOA1, UGT2A3, GBA3, NEU4, PXDN, CHODL, GC, THSD4, SLC43A2, MGAM, SULT1B1, TIPE3, SLC6A19, DNAH2, MT1G, SPARC, FTCD, ENPP2, PSAT1, EPHX4, DNASE1, ANO1, CCM2L, SLC37A2, SLC2A7, RHOJ, ALPK3, GMFG, SERPINE1, MT1M, MS4A15, SEMA6D, GYPC, IGFBP1, DNAH5, CLDN5, VIM, TRHDE, ACE, POSTN, SLC5A12, IL33R, COL28A1, TRPV6, VWF, ALPI, SST, CAPN13, ADORA2A, FBXW10, UGT2B17, SLC46A1, PLXND1, RARG, C8G, HAPLN2, SLC2A5, GNG11, ATP8B2, ANKFN1, CD93, ESM1, SLC7A9, HLA-DMB, CNRIP1, CLCA1, E2F7, SCTR, CHRDL2, CTSW, LPL, SRGN, SOAT2, ANKRD22, MYCT1, KDR, DEFB1, STC2, CALB2, MPP1, MT1E, TMPRSS15, PPP1R14A, GIMAP7, CCDC200, UPB1, SFRP5, MT2A, CDH26, CHP2, PCSK1N, PECAM1, TMEM25, APOA4, DYSF, DPEP1, MMP12, SCG2, TMEM200A, ACAD11, CLEC14A, LCT, PNLIPRP2, ABCG5, APOC3, MUC4, LYVE1, CPQ, AQP7, KRT17, ABCG1, COL6A1, MST1, ASAH2, ADH6, SMIM3, WNT9B, MGP, SLC23A1, CRISPLD2, PRKG2, CCNA1, LIMS2, TCN1, SGK1, CYTL1, CYP3A4, PIPOX, EPB41L3, APOB, CRIP1, COL5A1, SPOCK2, CD1D, PRPH, ACRBP, COL6A2, GAST, CALCRL, LRP8, F11, TTC36, MCAM, CCK, HLA-DRA, SEMA6B, PKLR, MRO, G6PC1, WNT5B, FOXQ1, SCML4, TTR, EDN3, MS4A10, UGT1A4, ADA, SCT, EMCN, UGT2B15, SMLR1, ENPP7, PLA2G1B, MMRN1, KRT7, UST, S100G, CLIC5, SUSD2, BST1, MSN, ALDH1L1, BRCA2, TMEM132E, CENPE, FABP4, SULT2A1, SLC4A7, MEP1B, CCDC150, AQP3, SLC51B, COL5A2, ASPDH, ARHGEF15, CYP27A1, SRPX, SLC5A11, EFEMP1

Column: elife-50135-fig3-figsupp1-data2.xlsx-Figure_3-fig_suppl_1-source_d2-Unnamed_1
Caption: (a). See also Figure 3—figure supplement 1, Figure 3—figure supplement 1—source data 1 and **Figure 3—figure supplement 1—source data 2**  Differentially expressed genes in Duodenum Intestine-Chip vs. adult duodenum, related to Figure 3—figure supplement 1
Genes (950): FERMT2, TPPP3, C2, ANGPTL6, CMC1, DBNDD2, CFL2, MAP3K9, ADAMTSL1, RPS24, APOC2, GIMAP4, SLC38A5, MYPN, NDC80, NSG1, CYRIA, ANGPTL2, PRPH, RPS15A, ODAM, PLXNC1, BACC1, ACHE, GREP1, IL16, FLI1, IPO4, SLC7A2, TNFRSF10C, SLC5A2, LMO2, RAB3B, KRT15, APC2, LAMA4, TMEM163, IGFLR1, APOL3, TGFBR3, HLX, GSN, CDK14, GDF15, TSPAN11, PLEC, DBNDD1, CHST13, MYBL2, FMOD, REEP1, IL33, COL17A1, GPRC5A, MYLK, AURKB, SHH, PLVAP, TRIM34, MSRB3, SLCO4A1, GAD1, CD302, FLT1, SKAP1, CD14, COTL1, RSPH4A, ANXA6, KLK3, CCNA2, MYB, GJB4, NFASC, CAPN3, DCDC2, TNFRSF21, KRTAP5-1, FLT3LG, ELFN2, TMEM236, STMN1, DNAH12, C16orf89, RUNX2, CALD1, SYNM, NACA, DAB1, CCNB1, PSMA6, CATSPERG, NME1, IRAK2, GIMAP6, S100A2, SDK1, AK4, RASSF5, CADM1, RGCC, CD52, IFI44L, LIMCH1, MUC17, ARMH1, SYNC, PLA2G2A, DOCK11, LAPTM5, CXCL11, TNS1, PRR7, EREG, SYNPO2, SLC2A1, NXN, PFKFB1, EVL, PDGFRB, TMED3, CRIP2, KRT20, ANKRD18A, CCDC89, GRID2IP, BIRC5, CHMP4A, MGP, PREX2, NCALD, COLEC12, AGRN, LUM, PHEX, CASKIN1, TRIB3, ZYG11A, CD44, BIK, LETM2, PRCP, SPSB3, ST6GALNAC2, PHLDB2, COL4A5, ELMO1, FMNL3, BUB1B, CSF2RB, SLFN11, NID1, THRB, IGFBP7, XRCC4, TMEM63C, NTN1, UCP2, SLC18A2, SEPTIN4, ITLN2, TMEM204, ATG9B, SHROOM2, CCNO, NLRP1, RPL36, CP, STEAP4, SYNGR1, GTF2H2, TBXAS1, KRT12, HAL, RPL30, CALHM2, SPARC, IL1R1, FRMD6, REG1A, PNPLA3, IGFBP5, KIFC1, WFDC1, MYH7, HMGCS2, PRSS12, RBP3, SRD5A3, LDB2, FADS6, TCF4, FEZ1, TRIM29, MAP7D2, KIF23, DTNB, RPS9, U2AF1, OSMR, FRMD1, CYP4F3, PITX2, ENPP2, FHL1, SRMS, DTNA, ARL6IP4, CDK1, STMN3, ZNF532, KLHL41, RHBG, ITPR1, PCOLCE, RBM4, SIGLEC12, DCAF4L1, RPL26, CA4, MAD2L1, NELL2, PIK3R2, LIMS2, GLUD2, TUSC3, DYNC2H1, KIF17, BGN, DIO1, HOXB4, NDRG2, A2M, GBP4, RASSF10, CLDN1, GATA2, FLNA, APLN, MCM5, ONECUT3, HCN4, CERCAM, SSR4, PAX8, POLR1D, GIPR, ADORA2B, ZNF460, C4A, DEFA5, ARR3, PTGS1, CRPPA, C4B, PYURF, GPRIN1, TLL2, ASPM, KRT23, LPAR6, SCN4B, PTCH1, JMJD7, MEIS1, DDX47, CYBB, KCNN3, ADRB1, TGFBI, UGT2B11, XKRX, TGFB1I1, SPAG1, CSPG4, CASP1, WNT16, CA3, GPSM3, FNBP1, TCEAL3, LCN15, VTN, PIM2, PSORS1C2, RHOD, PSORS1C1, NAIP, RNF157, FHDC1, CDKL1, SLFN13, COX6B2, GRAMD1A, MESP1, DGCR6, DNAAF11, TNFRSF9, GP2, IFITM2, DNAH7, IL12RB1, SDR16C5, EVC, LRRC46, RPL36A, PLCD3, ALOX12, CNTNAP3B, SERPINF1, CDCA7, LRRC73, CTAGE4, DOK3, DCHS1, C1R, MMP1, NEXN, EMILIN1, RPS29, CPVL, CBS, ZCCHC24, QKI, C1QTNF1, CENPH, WAS, SLC7A11, RPL35A, TOP3B, EVI2A, NCF2, CTSC, TMEM169, HOXB2, MUC6, EPHB2, GPHRB, KCP, MATR3, ADAM19, PSMA2, ARHGDIB, GMPR, GAL3ST4, SPEG, P2RX6, LRRTM3, MUC20, CDT1, PRICKLE2, HOXA1, RASSF8, RRM2, CDCA7L, PIP5KL1, SOCS3, ZEB1, GTSE1, GAN, COL8A1, HESX1, RPL23, GALNT4, TACSTD2, AKT3, ASAH2B, KRT7, GINS2, RIMKLA, TMEM258, ITGA5, CD81, ADH1B, IFNE, KLHL6, ASF1B, SEPTIN5, CARD16, FNDC4, MYH15, TNC, EEF1D, SPNS2, GMFG, P2RY2, MRPL38, PTTG1, LRRIQ4, COL5A1, OTUB2, TNFSF9, MGST1, C17orf67, NME7, CYP20A1, HIP1, EPS8L1, KIAA1549L, EIF3F, COPZ2, RACGAP1, CYTH4, ABO, SH2D6, TREML2, VASH1, SEPTIN6, DCN, CD83, DPYSL3, IGSF6, ENG, TXNDC5, NAA38, RPL38, RGL3, EML1, SCG5, ABI3, CDH3, TSPAN1, PRKCB, TCEA3, SLC15A3, IFITM3, FMO3, NUDT6, VASN, RPS8, NME2, CAMTA1, RNASE4, GPR157, SLC2A3, LEMD1, TGFBR3L, RASSF2, CEACAM5, RPL18A, CACNG8, PLAT, RECK, DKK1, DTX1, DUSP4, DMKN, HES2, BRSK2, ANO4, APOBEC2, GATD3, STAB1, GLIPR1, SLC39A8, LMCD1, PADI2, DSE, KLK10, SCN1B, DRC2, F7, PSCA, NCAM1, GJB3, NOS2, MSX2, CD7, APOE, CMSS1, NEURL3, WDR49, IGFBP6, CD226, HBEGF, ADCY5, FOSL1, HTRA3, CFP, FGFR1, JAM3, PDE4B, ELAPOR1, MSMO1, RPS27, PRSS22, DMD, RMI2, DEFA6, LMNB1, HOPX, FBXO2, VANGL2, VIM, CFD, AQP1, PRR4, UBQLNL, CTSW, GIMAP7, TMEM160, GUCA1B, AXIN2, FRAS1, GLIPR2, ITGAM, CRISPLD2, ALOX5, RPL31, GPT2, PCSK2, CA12, DUSP8, ACMSD, CFI, RUNX3, COL6A3, TYW1B, LRRC32, RASGEF1A, GIMAP8, MSLN, SCARA3, CLDN23, TMEM38A, SGCE, PRODH, RAB23, DLEC1, TMEM150C, GRHL1, RNF5, LDLRAD4, ARMCX5-GPRASP2, ANXA9, LOXL3, RPS7, SEC16B, SLC16A9, NOPCHAP1, HJURP, SLC9A2, NOTCH3, RPL9, C7orf25, PDZRN3, SNX15, TUBA3D, CCL24, CYP26B1, TDO2, C4orf36, ITGAL, TMPRSS9, H2AC13, TMEM176A, PHYHIPL, SLC30A2, IER5L, FN1, PTP4A3, CNRIP1, GYPC, CLMP, PLAGL1, UQCRHL, BIN2, RCAN2, SLC34A2, VGLL3, SUSD2, RTN4R, CRYM, ANLN, C12orf57, RPLP1, TTC7B, KISS1, EPB41L3, EPHB3, COL12A1, PTK7, CXCL3, IGSF22, METRN, CD320, SGIP1, RPS10, GGT5, HBB, FBLN5, DOCK10, KIF15, XAF1, GABRA2, CCDC78, CNGA1, FMNL1, RNF130, SRGN, RDH12, PBX4, ACAP1, FABP5, RPS14, FGF14, GLT8D2, SOX15, S100A5, MMP2, AEBP1, TUBB3, ITGA9, MUCL3, GPR34, DOCK8, RASGRP3, MYEOV, RGPD3, HIC1, ALDOC, TAT, PLTP, EBF4, DKK4, TRIM69, LGI4, CYP8B1, DNASE1L3, ST3GAL4, PARD6B, CD101, KIF2C, GNG2, TMPRSS6, SPC24, SAA2, RPL14, PALM2AKAP2, PLB1, TEAD2, HPX, UBE2C, RBM34, MYH11, FLNC, FBN1, ACER2, TEN1, ANKDD1B, DERL3, DEPDC1, CCL25, NPW, PGM5, CHST6, CD27, CYP1A1, BUB1, IFITM1, CRIP1, SPOCK2, TRPV3, MSN, CLDN18, CEP55, EFEMP2, NOXRED1, OR51E2, GNAO1, LRRC3, FGFBP1, MARCHF1, OLFM4, SLC22A7, ITGB3BP, RNASEH2B, ANKRD61, TTC9, DCUN1D5, LASP1NB, SDR39U1, TK1, CLN3, UNC5B, POU2AF1, ZNF837, NAP1L1, RPL37A, DAAM2, CD34, PRICKLE4, LAMC2, HRH2, FSTL1, ZEB2, KRTCAP2, TLE2, RPL37, CAPN11, COL1A1, MRPS24, NRXN3, GABBR1, SPDYE3, RPL41, CXCR4, SYT12, MRC2, CLCF1, NDUFA13, SLC43A3, FES, RNF208, SCT, TRAPPC5, CYP2W1, TNFAIP8, CCNB2, HLA-DPB1, PPP1R1B, CMC2, SYDE1, C11orf96, NMU, SLC47A2, CCDC152, SARNP, MZB1, MUC12, PALM3, CENPK, NSL1, CCL2, LRP12, CTSE, NUSAP1, MEF2C, TMC8, STAR, PLA2G4B, GPX3, CEACAM18, BCL2L2-PABPN1, CFH, COL6A2, ST6GAL1, WDR73, PLEKHO1, IGF1R, SRCAP, CD68, CORO1A, CDCA5, CCDC170, RNF39, KIT, NLN, GREB1L, FER1L6, FAM43A, SORBS1, DSC1, SP6, IFFO1, XKR6, ADCY7, TRAF3IP3, CCDC80, IGF2BP3, ARMCX2, GSDMA, CCK, FSIP1, NREP, OR7D2, ZNF385A, DOK7, SPDYA, SLC10A1, UBE2V1, ZSCAN18, SCHIP1, ASB14, AOC3, ZNF410, ACTA2, CDC45, KLHDC7A, TTYH2, CRYAB, SPTBN2, TRNP1, ILK, CENPF, KRT80, STING1, MXRA7, CXCL2, TPM2, KCNK15, RNASEK, SPDYE1, GOLGA7B, RASA4, HAPLN4, FEM1A, ZNF519, DKK3, PRKAR2B, CTHRC1, EEF1G, SERPINF2, PLCB1, SPINK1, SLC22A17, SACK1D, CPO, RPL39, ALDH1L2, MYO1F, RPS28, SLC10A2, AGAP4, APOD, WIPF1, PI3, SPIB, HPD, RAD51AP1, SLC8A1, CEACAM6, BBS1, EVI2B, BEX4, GPR143, NUP210, B4GALNT3, FOSB, TOP2A, RBMS3, PDGFD, CLCA4, ARHGAP30, MXRA5, CDA, ADAMTS1, GABBR2, RGPD8, ABCC11, ANXA10, SEPTIN1, HLA-DPA1, FGD2, NDUFA7, CEL, HAUS7, VWA7, CELA3A, INSIG1, HLA-DMB, NCF4, SLPI, EMP3, UGT3A1, DTX3, RBP1, F5, TUBB2A, DPYD, CENPM, MYOM3, ARG1, ANKRD24, EMILIN3, TAGLN, TSPAN4, KLK6, RGMB, CLEC2B, ARHGAP27, CLDN3, SLC22A31, MMP7, EFEMP1, PROS1, CHN1, MEMO1, ATP1A2, ARHGAP24, ERP27, KCTD15, GOLGA6L10, CCL5, TIGD3, LIMD2, GLTPD2, GGN, AMT, MCOLN3, LAT2, HCLS1, PKIB, RGS5, MKI67, VPS37D, STON1, EHD2, SH3TC2, PHLDA2, NUCB2, EIF4A1, ITGA1, HFE, HECTD2, APOBR, PLEKHO2, GCKR, ITGB2, LAT, FOXC1, PROSER2, IRF9, APOC1, RPL17, PALMD, FLT4, NNMT, IFI30, CSF1R, HAS3, MMP11, WTIP, FRMD5, LARP6, SNX32, PILRB, CERS4, DENND10, TMEM151A, PRSS1, POGLUT3, RFTN1, USH1G, OTOP2, PLEKHN1, REG3A, TRPA1, ZBP1, FKBP11
